Paper: PMC3571437
Source: Rummagene, which extracts columns of genes from supplementary tables. Genes are given as human symbols even where the study used another organism, and not in the table's order.

Column: gmb-35-939-s004.xlsx-Sheet1-Table_S4_The_variation_and_Conservation_of_the_Fertility_Network_Genes; gmb-35-939-s005.xlsx-Sheet1-Table_S5_Non-Coding_Variation_and_Damaging_Prediction_of_Fertility_Network_Genes
Caption: Using this strategy we identified 10,918 polymorphisms, only 1.4% of which being non-synonymous changes (**Table S4**)
Genes (18): TP53, PLAU, SOD1, VDR, UBE2A, AKAP5, SPP1, MEN1, ESR1, LIF, CYP27B1, IGFBP7, MDM2, PTGS2, IL1B, PLA2G4A, PPARD, CALCA

Column: gmb-35-939-s001.xlsx-Sheet1-Table_S1_Frequencies_of_deleterious_polymorphisms_available_in_the_HapMap_database_rel_27
Caption: promote a level of differentiation (FST) of 19% between Caucasians and Yoruba from Nigeria (**Table S1**)
Genes (7): MEN1, AKAP5, PLAU, CALCA, PTGS2, TP53, SPP1

Column: gmb-35-939-s002.xlsx-Sheet1-Table_S2_Eighteen_genes_which_influence_the_TP53_Fertility_Network_with_the_high_confidence_score_70
Caption: the possibility of false associations during the STRING analysis due to co-existence of words. **Table S2**
Genes (17): LIF, SPP1, ESR1, PPARD, MDM2, SOD1, AKAP5, MEN1, CALCA, CYP27B1, PLAU, UBE2A, TP53, PTGS2, VDR, PLA2G4A, IL1B
